Paper: PMC13640450
Source: Rummagene, which extracts columns of genes from supplementary tables. Genes are given as human symbols even where the study used another organism, and not in the table's order.

Column: v1.xml-Table_1-Methylation_changes_in_tumors
Genes (31): RARB, SOCS3, HOXA7, DAPK1, IGF2BP1, POPDC1, RASSF1, TAC1, PTGER4, BRCA1, PTEN, STK11, ING1, SMARCA4, ITGA4, QTGAL, ZNF808, FHIT, PRPH, CDH13, CDO1, DLC1, SOX17, RB1, HOXB4, KEAP1, HOXA9, HOXD8, ESRP1, TP53, CDH1

Column: v1.xml-Table_2-m6A_effector
Genes (9): FMR1, YTHDC2, VIRMA, WTAP, FTO, YTHDF3, TMT1B, BMAL2, YTHDC1
